Paper: PMC10934576
Gene lists read by software from the paper's tables and supplementary files (Rummagene). Names were converted to human gene symbols, whatever the organism studied; row order is not kept.

Column: molecules-29-01032.nxml-Table_1-Unnamed_0
Genes (6): C12orf57 C2 C3 C4A C5 C7
